Paper: PMC7880380
Source: Rummagene, which extracts columns of genes from supplementary tables. Genes are given as human symbols even where the study used another organism, and not in the table's order.

Column: aging-13-202286-s001.xlsx-positive_correlated_gene_list-Unnamed_2
Caption: There were 348 positively-correlated genes (n = 226, r = 0.46, p < 0.001) (**Supplementary Table 1**)
Genes (255): ABHD6, ACBD5, ACOT7, ACP1, AGFG1, AGMAT, ALDH18A1, ARHGAP11A, ASF1B, ASPM, ATOH1, ATP11B, AURKB, B3GNT3, BCAP29, BIRC5, BLM, BORA, BUB1, BUB1B, BUB3, BZW1, C11orf24, CASP3, CCDC25, CCNA2, CCNB1, CCNB2, CDC20, CDC25A, CDC25C, CDC45, CDC6, CDCA2, CDCA3, CDCA5, CDCA8, CDK1, CDKN3, CDT1, CEACAM3, CENPE, CENPF, CENPM, CENPO, CEP55, CHAF1A, CHEK1, CHMP4B, CHMP7, CISD2, CNOT7, CNOT9, COA4, CORO1B, COX5A, COXFA4L3, CPD, CSTF2, CTXN1, DAZAP2, DCPS, DCTN6, DENND1A, DEPDC1, DEPDC1B, DLGAP5, DOCK5, DPF1, DTYMK, DUSP4, E2F2, ECT2, EGLN1, EIF4EBP1, ELOVL6, ELP3, EME1, ENTPD7, ERCC6L, ERI1, ERO1A, ESCO2, ESPL1, EXO1, FADD, FAM120A, FAM199X, FAM222B, FANCI, FBXO22, FEN1, FKBP1A, FOXM1, GAPDH, GEMIN7, GINS2, GMDS, GSR, GTF2E2, GTSE1, H2AX, H2AZ1, HGSNAT, HJURP, HROB, IL1R2, INPP5F, INTS9, IPO5, JPT1, KIF11, KIF14, KIF15, KIF18A, KIF18B, KIF20B, KIF2C, KIF4A, KMT2A, KNL1, KRT9, KRTAP5-9, LEPROTL1, LSM1, MAD2L1, MBOAT7, MCM10, MCM4, MCPH1, MESD, METTL21A, MKI67, MOB1A, MRPL11, MRPL12, MRPL30, MRPL44, MRPL57, MRPS11, MRPS12, MTFP1, MYBL2, NCAPG, NCAPH, NEIL3, NEK2, NME1, NOLC1, NOP10, NTMT1, NUDT22, NUF2, NUSAP1, OIP5, OVOL1, PAFAH1B2, PAICS, PARPBP, PATL1, PBK, PCLAF, PDLIM5, PINX1, PITX1, PKM, PKMYT1, PKP3, PLEKHJ1, PLK1, PLK4, PLPP5, PNO1, POC1A, POLD4, POLR2D, POLR3D, PPIF, PPM1G, PPP1CA, PPP2R2A, PRAMEF11, PRC1, PRPF40A, PSME3, PTBP3, PTGES2, PTK2B, PTPRH, PTTG1, PUS7L, R3HCC1, RAB10, RACGAP1, RAD18, RAD51, RAMAC, REEP4, RITA1, RNASEH2A, RRM2, SACK1A, SAPCD2, SELENOI, SEMA4B, SF3B6, SGPL1, SKA3, SLC16A3, SLC25A18, SLC25A37, SLC2A1, SLC35C1, SLC41A2, SLC67A2, SMOX, SNRPA1, SNRPG, SPC24, SPC25, SRPK1, STK16, STK24, TFAP2A, TGFBRAP1, TICRR, TIMM8B, TK1, TMEM223, TMEM86A, TMPO, TNFRSF10A, TNIP2, TOMM5, TOP2A, TPD52, TPX2, TRIM15, TROAP, TSLIG2, TSPO2, TTC9C, TTI2, TTK, TTLL12, TUB, UBE2C, UBE2T, URM1, VPS37A, XPO7, ZDHHC12, ZNF706, ZWILCH, ZWINT

Column: aging-13-202286-s001.xlsx-positive_correlated_gene_list-Unnamed_4
Caption: There were 348 positively-correlated genes (n = 226, r = 0.46, p < 0.001) (**Supplementary Table 1**)
Genes (242): ACBD5, ACOT7, ACP1, AGFG1, AGMAT, ALDH18A1, ARHGAP11A, ASF1B, ASPM, ATOH1, ATP11B, AURKB, B3GNT3, BCAP29, BIRC5, BLM, BORA, BUB1, BUB1B, BUB3, BZW1, C11orf24, CASP3, CCDC25, CCNA2, CCNB1, CCNB2, CDC20, CDC25A, CDC25C, CDC45, CDC6, CDCA2, CDCA3, CDCA5, CDCA8, CDK1, CDKN3, CDT1, CEACAM3, CENPA, CENPE, CENPF, CENPM, CENPO, CEP55, CHAF1A, CHEK1, CHMP4B, CHMP7, CISD2, CNOT7, CNOT9, COA4, CORO1B, COX5A, COXFA4L3, CPD, CSTF2, CTXN1, DCPS, DCTN6, DENND1A, DEPDC1, DEPDC1B, DLGAP5, DOCK5, DPF1, DTYMK, DUSP4, E2F2, ECT2, EGLN1, EIF4E2, EIF4EBP1, ELOVL6, ELP3, EME1, ENTPD7, ERCC6L, ERI1, ERO1A, ESCO2, ESPL1, EXO1, FADD, FAM120A, FAM199X, FAM222B, FANCI, FBXO22, FEN1, FOXM1, GAPDH, GEMIN7, GINS2, GMDS, GSR, GTF2E2, GTSE1, H2AX, H2AZ1, HGSNAT, HJURP, HROB, IL1R2, INPP5F, INTS9, IPO5, JPT1, KIF11, KIF14, KIF15, KIF18A, KIF20B, KIF2C, KIF4A, KMT2A, KNL1, KRT9, KRTAP5-9, LEPROTL1, LSM1, MAD2L1, MCM10, MCM4, MCPH1, MESD, METTL21A, MKI67, MOB1A, MRPL11, MRPL44, MRPL57, MRPS11, MRPS12, MYBL2, NCAPG, NCAPH, NEIL3, NEK2, NME1, NOLC1, NOP10, NTMT1, NUDT22, NUF2, NUSAP1, OIP5, PAFAH1B2, PAICS, PARPBP, PATL1, PBK, PCLAF, PDLIM5, PINX1, PITX1, PKM, PKMYT1, PKP3, PLEKHJ1, PLK1, PLK4, PLPP5, PNO1, POC1A, POLD4, POLR3D, PPIF, PPM1G, PPP1CA, PPP2R2A, PRC1, PRPF40A, PSME3, PTBP3, PTGES2, PTK2B, PTPRH, PTTG1, PUS7L, R3HCC1, RAB10, RAB5IF, RACGAP1, RAD18, RAD51, RAMAC, RITA1, RNASEH2A, RRM2, SACK1A, SAPCD2, SELENOI, SEMA4B, SF3B6, SGPL1, SKA3, SLC16A3, SLC25A37, SLC2A1, SLC35C1, SLC41A2, SLC67A2, SMOX, SNRPA1, SRPK1, STK16, STK24, TFAP2A, TGFBRAP1, TICRR, TIMM8B, TK1, TMEM223, TMEM86A, TMPO, TNFRSF10A, TNIP2, TOMM5, TOP2A, TPD52, TPX2, TROAP, TSLIG2, TSPO2, TTC9C, TTI2, TTK, TTLL12, TUB, UBE2C, UBE2T, UCK2, URM1, VPS37A, XPO7, ZDHHC12, ZNF706, ZWILCH, ZWINT
